Gene lists read by software from the paper's tables and supplementary files (Rummagene). Names were converted to human gene symbols, whatever the organism studied; row order is not kept.

Genes (16): LAT, SPNS1, CD19, HLA-DRB1, OR4Q3, TUFM, RABEP2, OR2T10, ATP2A1, OR4K2, NFATC2IP, OR4M1, SH2B1, OR4K1, OR4K5, OR4N2
Column: ukmss-35322.nxml--Polymorphic_CNVs
Caption: (Fig. 1). Genes included in these potential modifier regions are listed and described in **Table 3**  Genes included in potential modifier regionsESPNPMSTP9CROCCCFHR1CFHR3ENAHTSSC1TTC15GUCA1CMORC1C3orf66ZDHHC11MLLT4C6orf54KIF25FRMD1THSD7APSKH2ATP6VOD2GPRIN2PPYR1SLKCOL17A1SERHLSERHL2

Paper: PMC3145144
